Paper: PMC8898985 (part 12 of 12)
Source: Rummagene, which extracts columns of genes from supplementary tables. Genes are given as human symbols even where the study used another organism, and not in the table's order.

Column: NIHMS1734801-supplement-1734801_Supp_table.xlsx-10F-iGLUT
Caption: at WiCell confirmed normal karyotype of all donor lines. Donor meta-data are included in **Supplementary Table 1A**
Genes (771): A3GALT2 ABCA12 ABCB9 ABHD12B ABITRAM ACOT12 ACVR2A ACVR2B ADAM20 ADAMTSL3 ADAP1 ADCK2 ADGRB3 ADPRHL1 ADRA1A AFF3 AIG1 AKAP6 AKT3 ALDH8A1 ALMS1 AMFR AMH ANK3 ANKRD11 ANKRD13A ANKRD23 ANKRD36B ANKRD40 ANKRD44 ANKS1B ANXA2 AOC2 AP3S2 ARB2A ARG2 ARHGAP32 ARHGEF2 ARHGEF33 ARLN ARMC2 ARRB1 ASH1L ASIC1 ASTN2 ASXL1 ASXL3 ATF2 ATG12 ATG13 ATOSA ATP2B2 ATP6V0D1 ATP9A ATPAF2 ATRNL1 ATXN1 ATXN7 ATXN7L3B B3GALNT1 B3GALT2 B4GALT5 BAZ2B BBS12 BBS5 BCDIN3D BHLHE22 BIN1 BLOC1S2 BMERB1 BMP1 BNC1 BRAF BRD10 BRINP2 BSN BTF3L4 BTG1 BTN2A1 C11orf87 C12orf76 C15orf61 C1orf53 C22orf39 C2CD2L C3orf62 C7 C9orf85 CA10 CACNA1C CACNA1D CACNA1E CACNA2D1 CADM2 CADM3 CADPS CALHM5 CAMK1D CAMK2B CAMKK2 CAMSAP2 CARMIL3 CARS2 CATSPERE CBFA2T2 CBLB CCDC126 CCDC178 CCDC184 CCDC32 CCDC62 CCDC85A CCDC90B CCNDBP1 CCP110 CCT6B CD1D CD226 CDH10 CDH11 CDH18 CDH2 CDH8 CDHR4 CELF3 CEP120 CERS6 CETP CFAP184 CFAP299 CFAP43 CFLAR CHAC1 CHRM2 CHRNB2 CHST8 CLCN6 CLDN23 CLEC1A CLEC4F CLK1 CLVS1 CNOT8 CNST CNTN2 CNTNAP2 CNTNAP4 CNTNAP5 COG8 COL19A1 COP1 CORO1A CPEB1 CPLX1 CPNE7 CREB5 CRLF1 CRMP1 CRTAM CRTC1 CSMD3 CSRNP2 CSTPP1 CTNNA2 CTNNA3 CTNND2 CTSW CTTNBP2NL CUBN CUX2 CYB5R4 CYLD CYP27C1 CYP2R1 CYP46A1 CYP7B1 CYTH1 DCC DCLK1 DDHD2 DDIT3 DENND1B DENND2A DENND6B DGKE DICER1 DIP2B DIPK1A DLG2 DLK2 DNAH10 DNAI4 DNAJB4 DOCK5 DOK6 DPYD DPYSL5 DRD2 DSG1 DST DYNC1H1 DYNLL2 ECT2L EHBP1 EHD3 EIF1 ELAC1 ELAVL1 ELAVL3 ELAVL4 ELFN1 ELOVL2 ELP1 EML6 ENTHD1 EPB41 EPB41L4A EPC1 EPHA10 EPHA7 EPM2AIP1 EPN2 EPS15 EPS15L1 ERCC4 ERCC8 ESR2 EVL EXD1 EXOC5 EXOG EXOSC6 EYS FAF1 FAIM2 FAM13B FAM167A FAM241A FAM81A FAT3 FBXL3 FBXO45 FBXW7 FCHSD2 FER FGF12 FLACC1 FLRT2 FMN2 FMNL2 FOXO3 FREM3 FRK FRMD5 FRRS1L FRYL FSTL5 FYN FYRD1 GABBR1 GABRA2 GAP43 GDAP1 GDPD5 GFOD2 GJA10 GLRA1 GNB5 GPHN GRIA4 GRIN2A GRK4 GSDME GSE1 GSK3B GTF2IRD2B HARBI1 HARS1 HBEGF HCN1 HCN3 HCN4 HDGFL3 HDIP1 HEATR5B HECTD1 HECW2 HERC1 HIP1R HIVEP3 HMOX2 HOXB2 HOXC6 HS6ST3 HSD11B1L HSD17B3 HSPA12A HTR3A HYCC2 IDH1 IGIP IL12A INA INPP1 INSM2 INSYN2A IPO9 ISCA1 ITGA9 ITGB1BP1 KANSL1L KAT2B KAT6A KCNB1 KCNC1 KCNH7 KCNJ3 KCNJ6 KCNMA1 KCNMB2 KCNT2 KCTD1 KCTD15 KCTD16 KIF1A KIF21A KIF21B KIF26A KIF5C KLC2 KLF7 KLHL1 KLHL20 KMT2E KRABD2 KSR1 KSR2 LAMB4 LGI3 LHFPL3 LIMK2 LIN7B LINGO2 LINS1 LRFN5 LRIG2 LRP1B LRRC27 LRRC36 LRRC55 LRRC57 LRRFIP2 LRRIQ4 LRSAM1 LSAMP LZTS1 MACROD2 MADD MAFB MAFF MAP3K2 MAP4 MAPK11 MAPK4 MAPK6 MAPRE3 MARCHF1 MARCHF9 MARF1 MARK1 MAST1 MAX MBNL2 MCF2L MDGA2 MED19 MEX3B MFAP3L MICU3 MKRN1 MLLT11 MLN MORC2 MORN5 MOSMO MPHOSPH8 MPP3 MPPED1 MPPED2 MSANTD4 MTFR1L MTHFD2 MTMR9 MVB12B MYBL1 MYCBP2 MYH15 MYOCD NANOS1 NANOS3 NAXD NCAM1 NCS1 NDEL1 NDFIP1 NDFIP2 NECAP1 NEK10 NEK11 NEURL1 NEUROD1 NFASC NFE2L2 NFIA NFKBIL1 NHLH1 NKAIN2 NME6 NMNAT2 NOL4L NPTN NPTXR NRCAM NRG1 NRG2 NRP1 NRXN1 NRXN2 NSD3 NT5C2 NTM NTRK2 NUDCD3 NUDT3 NWD2 NYAP1 NYAP2 OGFRL1 OSBP2 OSBPL2 OSBPL8 OSCP1 OTOL1 OTP P2RX3 PACRG PAFAH1B1 PANX2 PAPPA2 PBRM1 PCDH7 PCDH9 PCDHB12 PCDHB7 PCDHB9 PCLO PCNX4 PDE4D PELI1 PGBD1 PHF20L1 PHF21A PHF21B PHOSPHO2 PID1 PIGH PIGZ PIK3C2B PIKFYVE PITPNM2 PLCE1 PLCL1 PLEKHA8 PLEKHM3 PLPPR1 PLPPR5 PLXNA2 PLXNA4 PMFBP1 PMM1 POGK POLB POU4F3 PPIL6 PPP1R13B PPP1R21 PPP1R3D PPP2R3A PPP3CC PRDM4 PRDM8 PRICKLE2 PRKACB PRKAR2A PRKCB PRMT2 PRRC2B PRSS12 PRSS27 PSD2 PSMD9 PTBP2 PTPRH PTPRO PURA PYGO1 QTMAN R3HDM1 R3HDM2 RAB2A RAD54L2 RAD9B RAI1 RALGAPA1 RAPGEF1 RAPGEF4 RASSF1 RB1CC1 RBFOX1 RBFOX3 RBKS RBM39 RBM44 RBM4B RBM5 RBMS1 RBMS3 RELN RERE REV3L RGS13 RGS7 RGS8 RIIAD1 RILPL1 RIMS2 RIPOR1 RNF11 RNF111 RNF150 RNF185 RNF217 RNF24 RNF32 RNF38 RNF7 ROBO2 RORA RPRM RPS6KL1 RRN3 RTN1 RTN2 RTN3 RTN4RL1 RTN4RL2 RUNDC3A RUNX1T1 SACS SAMD14 SAXO2 SCAND3 SCAPER SCN3B SCRN1 SCUBE1 SDCCAG8 SDK1 SELPLG SEMA6D SERGEF SERINC4 SERP2 SFTPC SFXN3 SGCZ SGIP1 SH2D3C SH3PXD2A SHISA6 SHOX2 SHTN1 SIPA1L2 SIRT2 SIX1 SLAIN2 SLC17A2 SLC17A4 SLC22A4 SLC22A7 SLC25A12 SLC25A20 SLC30A8 SLC35A1 SLC35G2 SLC35G5 SLC6A13 SLC7A6 SLC8A1 SLIT3 SMAP1 SMAP2 SMKR1 SMPD3 SMURF2 SNAPC3 SNCA SNRK SNX19 SORCS2 SORT1 SOS1 SOS2 SOX5 SP6 SPNS2 SPOCK1 SPOCK3 SPON2 SPPL3 SPTAN1 SRPK2 SS18L1 SSBP2 STAG1 STAM2 STARD9 STAU1 STN1 STXBP1 SULF2 SUPT7L SV2B SYN2 SYNE2 SYNM SYNPO2 SYT13 SYT16 TAC4 TADA2A TADA2B TAFA2 TANC2 TAS2R19 TAS2R7 TAS2R8 TAS2R9 TBC1D19 TBC1D5 TENM2 TENM4 TERB1 TET3 TFAP2E TLCD3B TLN2 TMED8 TMEM100 TMEM151A TMEM167B TMEM169 TMEM170B TMEM229B TMEM62 TMEM65 TMEM81 TMPRSS15 TMUB2 TNKS TNR TNRC6B TOM1L2 TP53AIP1 TP53INP1 TPH1 TPPP3 TRAPPC10 TRAPPC3L TRIM2 TRIP4 TRMO TSNAXIP1 TSPAN5 TSPYL6 TTBK1 TTBK2 TTLL11 TUBA1A TUBGCP3 TUBGCP4 TUSC3 TXNL4B UBE2L6 UBE2Q2 UBXN2B UFM1 ULBP1 ULBP2 UNC80 UPF3A UQCRB USP12 USP3 USP31 VASH1 VAX2 VEZT VPS13A VPS13C VPS41 VPS45 VPS54 VPS9D1 VWC2L WASHC2A WDFY3 WDR25 WDR41 WDR49 WDR82 WDR93 WNT2B XKR4 XKR6 XPR1 YWHAG ZBED4 ZCCHC17 ZFAND3 ZFHX3 ZFTA ZFYVE9 ZKSCAN2 ZKSCAN7 ZKSCAN8 ZMIZ1 ZMYND11 ZNF136 ZNF148 ZNF197 ZNF32 ZNF322 ZNF333 ZNF35 ZNF354C ZNF383 ZNF391 ZNF420 ZNF445 ZNF491 ZNF506 ZNF510 ZNF512 ZNF517 ZNF518B ZNF536 ZNF622 ZNF641 ZNF652 ZNF704 ZNF713 ZNF778 ZNF800 ZNF804A ZNF821 ZPR1 ZSCAN12 ZSCAN26 ZSCAN9 ZSWIM3
